Paper: PMC12046017
Source: Rummagene, which extracts columns of genes from supplementary tables. Genes are given as human symbols even where the study used another organism, and not in the table's order.

Column: 41598_2025_323_MOESM1_ESM.docx-0-Supplementary_Table_1_Knowledge_dimension
Genes (10): KRT1, KRT10, KRT7, KRT3, KRT5, KRT15, KRT4, KRT14, KRT16, KRT9
